Source: Rummagene, which extracts columns of genes from supplementary tables. Genes are given as human symbols even where the study used another organism, and not in the table's order.

Genes (133): VCP, C4B, EMILIN1, PLEK, TPM3, JCHAIN, C3, STOM, APOE, SERPINA1, ENDOD1, RSU1, ANXA2, ITGA2B, ATP5F1A, FERMT3, CAVIN2, F2, RAB27B, GP9, ACTG1, RTN4, YWHAZ, H2BC13, MMRN1, EFEMP1, TUBA4A, CLTC, C1QA, SAA4, CD36, KNG1, SPP2, LYZ, ACTN1, C9, MPO, PPIA, KLKB1, FLNA, FCN3, B2M, ILK, HLA-B, TREML1, CD5L, GNAI2, THBS1, ATP2A2, ITGB1, TGFB1, SERPINA4, LDHB, TBXAS1, APOB, ECM1, FN1, ATP5MC2, PRG2, C8A, GNB2, APOH, IGLL5, HRG, DNM1L, MYL12A, ARPC4, SERPINF2, CFL1, MYL6, PRG4, VCL, ATP2A3, NID1, TUBB4B, CPN1, PTGS1, LPA, RAB1B, F13A1, GOLGB1, ACTR3, CDH1, RAP1B, C7, GP1BB, ITIH2, MT-CO2, ATP5F1B, CYB5R3, MST1, GC, ARPC2, SELENOP, C5, SLC2A3, C4A, GSN, APOC2, RPN2, TUBA1B, GP1BA, ITGB3, C6, PFN1, HSPA1B, HSP90B1, HSPA8, C8B, C8G, SERPINC1, ENO1, YWHAE, TLN1, PDIA3, APOA5, APOA4, H2AC18, IDH2, C1QC, ITIH4, FGL1, AGT, CAP1, MYH9, APOA1, TUBB1, HSD17B4, APOM, CANX, FETUB, LBP, RARRES2
Column: 41598_2018_35034_MOESM1_ESM.docx-0-Gene_names
Caption: protein incorporation. Indeed, PCA revealed similar patterns among samples in the same group (Fig. **1**)  Dataset 1

Paper: PMC6251889
